Paper: PMC9911404
Gene lists read by software from the paper's tables and supplementary files (Rummagene). Names were converted to human gene symbols, whatever the organism studied; row order is not kept.

Column: 41420_2023_Article_1353.nxml--Protein
Caption: can interfere with interactions between organelles such as the ER, mitochondria, and lysosomes [55–57, **1**]  Some reported proteins playing a role in organelle crosstalkVPS13DRP1NLRP3CARDREEP1CAV1PERKMFN2VMP1VDACIP3RRTNAMPKGSLVAPAACBD5PEXORDNSFORP1LTFEB
Genes (12): CTSA VAPA CAV1 VMP1 REEP1 EIF2AK3 NSF NLRP3 MFN2 ACBD5 PHEX TFEB
